Source: Rummagene, which extracts columns of genes from supplementary tables. Genes are given as human symbols even where the study used another organism, and not in the table's order.

Genes (317): A2M, ABCF1, ABHD10, ACTB, ACTBL2, ACTN1, ADH5, ADH7, AFP, AGAP3, AK2, AK3, ALB, ALDH2, ALDH3A2, ALDH7A1, ALDH9A1, ALDOA, ALDOC, ANKHD1, ANP32B, ANP32E, ARPC5L, ATP5IF1, BABAM1, BAG2, BAG3, BCAP31, BCCIP, BPTF, C1orf35, C1orf52, CA2, CALM3, CASP14, CCDC124, CDC37, CFAP100, CFDP1, CHERP, CHMP5, CKS2, CLINT1, COA3, CORO1C, CSTF2, CTR9, CTSV, DBI, DBN1, DCTN3, DDX10, DDX50, DEK, DLAT, DLD, DLGAP5, DMBT1, DNAAF1, DNAJB2, DNAJC8, DNMT1, DNTTIP1, DRAP1, EBNA1BP2, ECH1, ECHS1, EIF1AD, ELAC2, EMD, ENO1, ENO3, ERH, EXOC7, FABP5, FAM184B, FBXL12, FHL1, FKBP3, GAPDH, GAPDHS, GCFC2, GET4, GLDC, GNL2, GPI, GRB2, GSN, GSTP1, GTF2E1, GUF1, H1-10, H1-2, H1-3, H2AC20, HBD, HDAC1, HDGF, HDGFL2, HEATR5B, HEBP2, HK1, HK2, HMGA1, HMGB2, HMGB3, HMGN1, HMGN2, HNRNPA1, HNRNPA2B1, HROB, HSPA1A, IGHMBP2, INTS3, IRF2BPL, ITIH2, KAT7, KLHDC4, KRT17, KRT75, KRT76, KRT77, LDHA, LDHB, LMAN2, LRRC59, LTF, LUC7L3, MAGED1, MAGOH, MAP4K4, MARCKS, MARCKSL1, MARK1, MAX, MCTS1, MDH2, MED14, MLF2, MRPL19, MRPL40, MRPL9, MRPS27, MRPS9, MRTO4, MTA3, MYH10, MYH14, MYH6, MYH9, MYL1, MYL12A, MYL6, MYL6B, MYO18A, NAP1L4, NCBP3, NDUFS7, NGDN, NHERF1, NIPSNAP1, NOLC1, NPM1, NPM3, NSA2, NSD3, NSRP1, NUCKS1, NUCLEOLIN, NUDC, NUP37, NUP43, NUP54, OGA, OSBPL6, PABPC1, PDAP1, PDCD5, PDHA1, PDHB, PEBP1, PELO, PES1, PFDN6, PFKL, PFKM, PFKP, PGAM1, PGK1, PGM2, PHPT1, PITPNB, PKM, PLEC, PLIN3, PLRG1, PLS1, PPIF, PPM1G, PRDX6, PRP4K, PRPF38B, PRPF40A, PRRC1, PSME4, PTGES3, PTMA, PTPN13, PUM3, PWP1, QSER1, RAD23B, RAI14, RALY, RBBP6, RBM10, RCC2, RIOK1, RPF2, RPL10A, RPL13, RPL13A, RPL14, RPL15, RPL18, RPL18A, RPL21, RPL23, RPL26, RPL27A, RPL28, RPL29, RPL3, RPL30, RPL32, RPL34, RPL35, RPL35A, RPL36A, RPL37, RPL4, RPL5, RPL6, RPL7, RPL7A, RPL8, RPLP2, RPS10, RPS13, RPS14, RPS27, RPS6, RPS9, RRP15, RRP8, RRS1, RSRC2, SCAF4, SEC11A, SET, SETD1A, SF3B4, SH3GLB1, SIRT1, SMARCC2, SNRNP27, SNRPA, SNRPB2, SNRPC, SOD1, SRSF11, SRSF2, SRSF3, SRSF5, SSB, SSRP1, ST13, STATH, STK24, STMN1, SUB1, SUMO2, SYAP1, SYNE1, TAF15, TAX1BP1, TBC1D10B, TCOF1, TLE3, TNIK, TOMM20, TPM1, TPM2, TPT1, TRRAP, TUBA4A, TUBGCP4, TXNRD1, U2AF2, UBA52, UBE2E1, UBE2E3, UBE2H, UBE2K, UBTF, UGGT1, UMPS, USP47, UTP3, UXT, VPS28, WBP11, YBX1, ZBTB10, ZMPSTE24, ZNF512, ZNF622
Column: media-2.xlsx-Master_List-Gene_Name
Caption: interactor was gathered in the master list of interacting proteins across all sample conditions (**Supplemental Table 2**)

Genes (5): DBI, GSTP1, OSBPL6, PITPNB, PLS1
Column: media-4.xlsx-Lipid_Metabolism-Gene_Name
Caption: at interface 2, we aggregated the quantified interaction changes for each pathway (Figure 5D, **Supplemental Table 4**)

Genes (13): ABHD10, AK2, AK3, ERH, FABP5, ITIH2, MDH2, NDUFS7, OGA, PTGES3, UGGT1, UMPS, ZMPSTE24
Column: media-4.xlsx-Carbohydrate_Deriv_Metabolism-Gene_Name
Caption: at interface 2, we aggregated the quantified interaction changes for each pathway (Figure 5D, **Supplemental Table 4**)

Genes (18): ANKHD1, ARPC5L, BCCIP, CFAP100, CORO1C, DBN1, DNAAF1, EMD, GSN, MARCKS, MARCKSL1, MARK1, NHERF1, NUDC, RAI14, RCC2, STMN1, TUBGCP4
Column: media-4.xlsx-Cytoskeleton_Org_Nucleation-Gene_Name
Caption: at interface 2, we aggregated the quantified interaction changes for each pathway (Figure 5D, **Supplemental Table 4**)

Genes (15): ACTB, ACTBL2, ACTN1, MYH14, MYH6, MYH9, MYL1, MYL12A, MYL6, MYL6B, MYO18A, PLEC, TPM1, TPM2, TUBA4A
Column: media-4.xlsx-Cytoskelton_Subunit-Gene_Name
Caption: at interface 2, we aggregated the quantified interaction changes for each pathway (Figure 5D, **Supplemental Table 4**)

Genes (26): ADH5, ALDH2, ALDH7A1, ALDH9A1, ALDOA, ALDOC, DLAT, DLD, ENO1, ENO3, GAPDH, GAPDHS, GPI, HK1, HK2, LDHA, LDHB, PDHA1, PDHB, PFKL, PFKM, PFKP, PGAM1, PGK1, PGM2, PKM
Column: media-4.xlsx-Glycolysis-Gene_Name
Caption: at interface 2, we aggregated the quantified interaction changes for each pathway (Figure 5D, **Supplemental Table 4**)

Genes (5): EIF1AD, HBD, PRDX6, SOD1, TXNRD1
Column: media-4.xlsx-Oxidative_Stress-Gene_Name
Caption: at interface 2, we aggregated the quantified interaction changes for each pathway (Figure 5D, **Supplemental Table 4**)

Genes (318): A2M, ABCF1, ABHD10, ACTB, ACTBL2, ACTN1, ADH5, ADH7, AFP, AGAP3, AK2, AK3, ALB, ALDH2, ALDH3A2, ALDH7A1, ALDH9A1, ALDOA, ALDOC, ANKHD1, ANP32B, ANP32E, ARPC5L, ATP5IF1, BABAM1, BAG2, BAG3, BCAP31, BCCIP, BPTF, C1orf35, C1orf52, CA2, CALM3, CASP14, CCDC124, CDC37, CFAP100, CFDP1, CHERP, CHMP5, CKS2, CLINT1, COA3, CORO1C, CSTF2, CTR9, CTSV, DBI, DBN1, DCTN3, DDX10, DDX50, DEK, DLAT, DLD, DLGAP5, DMBT1, DNAAF1, DNAJB2, DNAJC8, DNMT1, DNTTIP1, DRAP1, EBNA1BP2, ECH1, ECHS1, EIF1AD, ELAC2, EMD, ENO1, ENO3, ERH, EXOC7, FABP5, FAM184B, FBXL12, FHL1, FKBP3, GAPDH, GAPDHS, GCFC2, GET4, GLDC, GNL2, GPI, GRB2, GSN, GSTP1, GTF2E1, GUF1, H1-10, H1-2, H1-3, H2AC20, H4C1, HBD, HDAC1, HDGF, HDGFL2, HEATR5B, HEBP2, HK1, HK2, HMGA1, HMGB2, HMGB3, HMGN1, HMGN2, HNRNPA1, HNRNPA2B1, HROB, HSPA1A, IGHMBP2, INTS3, IRF2BPL, ITIH2, KAT7, KLHDC4, KRT17, KRT75, KRT76, KRT77, LDHA, LDHB, LMAN2, LRRC59, LTF, LUC7L3, MAGED1, MAGOH, MAP4K4, MARCKS, MARCKSL1, MARK1, MAX, MCTS1, MDH2, MED14, MLF2, MRPL19, MRPL40, MRPL9, MRPS27, MRPS9, MRTO4, MTA3, MYH10, MYH14, MYH6, MYH9, MYL1, MYL12A, MYL6, MYL6B, MYO18A, NAP1L4, NCBP3, NDUFS7, NGDN, NHERF1, NIPSNAP1, NOLC1, NPM1, NPM3, NSA2, NSD3, NSRP1, NUCKS1, NUCLEOLIN, NUDC, NUP37, NUP43, NUP54, OGA, OSBPL6, PABPC1, PDAP1, PDCD5, PDHA1, PDHB, PEBP1, PELO, PES1, PFDN6, PFKL, PFKM, PFKP, PGAM1, PGK1, PGM2, PHPT1, PITPNB, PKM, PLEC, PLIN3, PLRG1, PLS1, PPIF, PPM1G, PRDX6, PRP4K, PRPF38B, PRPF40A, PRRC1, PSME4, PTGES3, PTMA, PTPN13, PUM3, PWP1, QSER1, RAD23B, RAI14, RALY, RBBP6, RBM10, RCC2, RIOK1, RPF2, RPL10A, RPL13, RPL13A, RPL14, RPL15, RPL18, RPL18A, RPL21, RPL23, RPL26, RPL27A, RPL28, RPL29, RPL3, RPL30, RPL32, RPL34, RPL35, RPL35A, RPL36A, RPL37, RPL4, RPL5, RPL6, RPL7, RPL7A, RPL8, RPLP2, RPS10, RPS13, RPS14, RPS27, RPS6, RPS9, RRP15, RRP8, RRS1, RSRC2, SCAF4, SEC11A, SET, SETD1A, SF3B4, SH3GLB1, SIRT1, SMARCC2, SNRNP27, SNRPA, SNRPB2, SNRPC, SOD1, SRSF11, SRSF2, SRSF3, SRSF5, SSB, SSRP1, ST13, STATH, STK24, STMN1, SUB1, SUMO2, SYAP1, SYNE1, TAF15, TAX1BP1, TBC1D10B, TCOF1, TLE3, TNIK, TOMM20, TPM1, TPM2, TPT1, TRRAP, TUBA4A, TUBGCP4, TXNRD1, U2AF2, UBA52, UBE2E1, UBE2E3, UBE2H, UBE2K, UBTF, UGGT1, UMPS, USP47, UTP3, UXT, VPS28, WBP11, YBX1, ZBTB10, ZMPSTE24, ZNF512, ZNF622
Column: media-3.xlsx-All_Pathways-protein
Caption: interface 2 interactions; thus, we annotated each identified interactor according to biological process GO-term (**Supplemental Table 3**)

Genes (82): ABHD10, ACTB, ACTBL2, ACTN1, ADH5, AK2, AK3, ALDH2, ALDH7A1, ALDH9A1, ALDOA, ALDOC, ANKHD1, ARPC5L, BCCIP, CFAP100, CORO1C, DBI, DBN1, DLAT, DLD, DNAAF1, EIF1AD, EMD, ENO1, ENO3, ERH, FABP5, GAPDH, GAPDHS, GPI, GSN, GSTP1, HBD, HK1, HK2, ITIH2, LDHA, LDHB, MARCKS, MARCKSL1, MARK1, MDH2, MYH14, MYH6, MYH9, MYL1, MYL12A, MYL6, MYL6B, MYO18A, NDUFS7, NHERF1, NUDC, OGA, OSBPL6, PDHA1, PDHB, PFKL, PFKM, PFKP, PGAM1, PGK1, PGM2, PITPNB, PKM, PLEC, PLS1, PRDX6, PTGES3, RAI14, RCC2, SOD1, STMN1, TPM1, TPM2, TUBA4A, TUBGCP4, TXNRD1, UGGT1, UMPS, ZMPSTE24
Column: media-3.xlsx-Relevant_Pathways-protein
Caption: interface 2 interactions; thus, we annotated each identified interactor according to biological process GO-term (**Supplemental Table 3**)

Paper: PMC10541129
